Paper: PMC5867876
Source: Rummagene, which extracts columns of genes from supplementary tables. Genes are given as human symbols even where the study used another organism, and not in the table's order.

Column: genes-09-00155.nxml--HUGO_Symbol
Caption: sample. The 32 important genes used for constructing RF prediction model are listed in **Table 3**  Thirty-two differentially expressed genes identified as optimal featuresEMP1PARP2KRT19MUC1CXCR4PROM1ERBB2ERBB3KRT5ID4PTENNTRK2PGRTP53CDH3BMI1TGFBR2CCNB1PLCB4CLDN4CXCL12EGFRCD44LGR5NOTCH4BCL2CAV2VEGFCTGFBR1VIMTGFB2KRT8
Genes (32): BCL2, BMI1, CAV2, CCNB1, CD44, CDH3, CLDN4, CXCL12, CXCR4, EGFR, EMP1, ERBB2, ERBB3, ID4, KRT19, KRT5, KRT8, LGR5, MUC1, NOTCH4, NTRK2, PARP2, PGR, PLCB4, PROM1, PTEN, TGFB2, TGFBR1, TGFBR2, TP53, VEGFC, VIM
